Paper: PMC6219256
Gene lists read by software from the paper's tables and supplementary files (Rummagene). Names were converted to human gene symbols, whatever the organism studied; row order is not kept.

Column: 12977_2018_Article_454.nxml--Unnamed_3
Caption: and Tax-B (Table 2), we focused our attention especially on the chemokine genes (Table **4**)  Chemokine genes differentially induced by Tax-A and Tax-BPartner (receptor or ligand)CXCL10CXCR3CCR4CCR8CCR1, CCR3, CCR5CCR6XCR1CXCR6CCL19, CCL21CCL2, CCL5, CCL7, CCL8
Genes (7): CCL1, CCL20, CCL5, CXCL9, CCL22, CCR7, XCL1

Column: 12977_2018_Article_454.nxml--Unnamed_4
Genes (7): CXCR6, CXCL10, CCR8, CCR6, CCR4, CXCR3, XCR1
